Gene lists read by software from the paper's tables and supplementary files (Rummagene). Names were converted to human gene symbols, whatever the organism studied; row order is not kept.

Genes (31): DNMT3L, NOX4, CCDC74B, FPGT, SEZ6L, TCL1A, ERVV-2, PEG3, LEFTY2, LEFTY1, MIXL1, KYNU, TRIM4, ZNF528, PROM2, VSTM5, DPEP3, LY6E, COL22A1, ZNF354C, THEM6, CSRP1, LYNX1, NTS, PCDHB5, PCDHGA10, CCDC152, TRIM61, ZXDA, ECHDC3, EHHADH
Column: 41467_2025_57490_MOESM4_ESM.xlsx-1-Gene

Genes (396): TPK1, S1PR5, PHETA2, FGF9, TTR, GRM6, CALCRL, MATN1, SOHLH2, CCDC184, FMN1, GATA3, C2CD4B, LRRTM3, POTEE, MMP24, ELAVL4, C8orf48, APLN, OLIG2, HES3, COL20A1, MYO3B, GOLGA6C, DIO3, FLI1, PNCK, CA11, PSD2, MAML3, COL4A3, CTSF, G0S2, TRPA1, APLNR, FGFR3, CLMN, VSIR, RBM24, PDE12, NDNF, GABRB2, ANKRD1, IRX2, FGF18, RCSD1, TUSC1, MGAT2, SYCP2, CABP7, SLC5A5, KCNF1, OLIG3, TNC, C10orf90, SOX21, XG, PIWIL2, MICB, ZNF852, LHX4, GFRA3, BMP3, IZUMO2, ADGRG2, ZNF630, SEC14L4, PRRT1B, PRR22, ARHGEF28, IGFBP3, RASD2, PPFIBP2, FOXL1, MANEAL, PCDHB5, CD177, ZNF354C, CHAC1, PKIB, ZNF454, GRIN3B, NMNAT3, PLXNA2, ABHD12B, FGF17, LHX1, ZNF311, MYLK3, RWDD2B, DMTN, WNT8B, QPCT, CCDC80, DNM3, DENND2D, GMPR, DACT1, ABCB4, TBX3, MYH6, GATA6, SYTL5, CEACAM1, MAMDC4, WNT3, RUNX3, ZNF471, ISLR2, ST8SIA4, SLC5A9, ATP8B3, TWIST2, HS3ST2, TCF24, LMO2, SYT10, DNAJC5G, ARHGEF15, INKA1, ACRV1, PLD1, FOXC2, CRYBA4, TRIM54, ZBTB20, POTEF, ZCCHC12, ARHGAP36, AFP, GPR26, UBE2QL1, TRPC4, WNT10B, EDNRB, IRX1, DEF6, AMH, AIF1, P2RY2, CCL2, SLC30A2, TMEM150C, TXNIP, TM4SF1, FOXC1, ATAD3C, ZFYVE28, GOLGA6A, RNASE1, TRIM61, RHBDL3, CXCL5, FPGT, PIK3R5, CCDC152, CORO2A, PECAM1, KCNV1, PAG1, CLVS2, SCNN1G, CMKLR1, GPAT2, LDB3, LRRIQ3, HRC, GAD1, KISS1R, HPDL, ZNF717, CRYBB1, GLIS3, COL4A4, HHLA1, PROM2, ALDH1A2, EPAS1, LPAR6, LGR5, MAT2A, DRC11, LCN15, TMEM229B, GASK1B, TNNT2, CFAP184, PNPO, COL7A1, SAMD15, CHP2, SCN7A, CLDN11, FOXA2, GPR37, IKZF3, SEMA3C, INHBE, NELL1, CER1, CD79B, TOX2, DNAJC15, FOXI3, SORBS2, MMP9, NXPH2, ZEB1, ADAMTSL1, SERPINB4, WNT4, ITPRID1, H2AC6, HTR6, EPHB3, TRPV6, GABRA1, SCARA5, GRHL3, AIRE, SLITRK1, KCNG3, B3GNT3, ZNF528, TCEAL5, PCDHB8, THBS3, SGMS2, CST6, GAB4, C11orf96, KREMEN2, KLRD1, SULF1, CACNA1S, NPY2R, APOB, PDGFB, VWA5B2, TDRD1, MRC1, SHC2, INHBA, CLDN18, LYNX1, DKK4, OSCAR, POTEI, CFAP298-TCP10L, LAMP5, MIXL1, PCDHGA10, LIX1L, SLC7A4, EME2, UPK3B, FEZ1, C1orf94, MUC19, RGS11, TPSG1, SV2B, SOX17, ZXDA, ID4, MGAT4C, FER1L5, P2RY1, LEFTY1, PXDC1, DNAJA4, SOX30, PRCD, ZNF578, OLIG1, SRPX2, ADRA2A, FGF16, FCRL5, PRDM1, PAX5, PSPC1, MAP1A, PAPLN, ZNF559, HBB, ASPG, NCOR2, GJA5, SLFN5, BMP6, SIGLEC6, CSMD1, FRMPD3, APOA2, STARD8, TBX15, NPTX1, ZNF439, ZBTB16, OPRK1, APOA1, EBF4, STUM, DBNDD2, TMC1, DISP2, CCM2L, KCNB2, FOXQ1, UNC5C, KCNC3, ZNF534, USH1C, EOMES, CES1, LMNTD2, VGLL3, NPAP1, CFD, DISC1, CAPN13, ADM, RAB37, TMSB4Y, ZNF492, SMOC2, CSRP1, LURAP1L, PRODH, NODAL, GJA4, SPATA45, PCDHA6, SP5, BHLHA9, IRX6, PLCL2, LCP1, QNG1, ALPG, S100A14, APELA, TRIM4, MCOLN3, ARRB1, PROX1, ZNF726, MUC16, C4orf51, PRKCE, CYP1B1, ITPKB, RGS8, CCR8, GSC, OTX2, FLT3, DLC1, ZNF835, RNF152, TBXT, COL8A1, SPATA16, OR52A1, SHROOM4, ADAMTS9, SLC16A9, CST1, PCDH8, TAFA2, SPN, LHX5, SERPINB9, CDH9, MNS1, RASAL3, PEG3, HHEX, CYP4F22, THEM6, STARD13, ASB9, S1PR1, LOXHD1, NKAIN4, MYL11, AHSP, ECHDC3, DPEP3, TMEM158, DUSP14, SRPK3, CD52, ADAMTS17, EGR1
Column: 41467_2025_57490_MOESM4_ESM.xlsx-2-Gene

Genes (27): CTSF, CHCHD2, TRIM61, SPP1, IL27RA, NLRP7, HBD, NIBAN1, ZNF558, NGFR, PEG3, ATP1B2, PALM3, NANOS3, CLSTN2, PTH1R, PTCH2, FGF19, MMP9, S100A6, PAQR6, IL1RAP, STRA6, PPFIA4, SLITRK6, FOSB, CLEC2L
Column: 41467_2025_57490_MOESM4_ESM.xlsx-5-Gene

Genes (292): CEBPD, NEDD8, ZNF358, LSMEM2, GALNT9, TMEM256, MRPL12, LAMA2, TRPC5, KISS1R, VSTM2A, SLC26A7, FOXH1, PPARGC1A, GABRA4, CLMB, PSD2, TDRD5, SP140L, WDR72, MBD3, STPG2, C12orf57, LRFN5, TMEM240, SRPK3, BOLL, MEPCE, STARD8, SEMA3C, NAV3, SLC8A3, MAZ, FOSL1, TFCP2L1, CLVS2, ECM1, TRHDE, KREMEN2, C4orf51, TSHZ2, FAM171A2, C5orf63, TMEM200C, PHLDA2, CD38, SYT16, KCNB2, CTXN1, CCSER1, PRR22, C14orf39, SVEP1, DOK3, RGN, EPHA10, MT-ATP8, PI15, FZD2, SEZ6L, C1QTNF4, TUBA3D, MGAT2, SAMD13, ZFP36L2, FRRS1L, LRFN4, HSPB1, HTR2C, LSM7, TLE7, GPRIN3, SLC25A34, TMEM215, GPR83, FAT4, UBE2QL1, HMX2, PTGER3, PLAC8L1, RWDD2B, RAG1, PLD1, ARHGEF28, CYP51A1, PLEKHH2, CEP112, POLR2L, NLRP12, ARHGAP29, ASXL3, AQP4, ADAT3, EXPH5, CCNA1, SLC7A14, STUM, FADS6, C16orf54, SAMD15, CCDC141, RNF152, NME8, KLHL33, CAV2, B3GNT3, FRMPD3, ADGRG6, NPNT, ABRAXAS1, LIX1L, RNF212, HMOX1, PMAIP1, DES, FILIP1, F11, TXNIP, ZFYVE28, IL17REL, ADAMTS6, NPTX1, MT1G, OR52A1, ZNF578, LYG2, TMEFF1, AJM1, CLDN11, VGF, CYS1, FDFT1, OLIG3, CBX8, DPPA2, TPSG1, USH2A, ARL2BP, NCMAP, HERC3, NMNAT3, SLFN5, ELL3, TAF10, IRF8, ZNF662, IRF5, HEYL, EDF1, DCC, COX6A1, CLN8, MGARP, KCNK17, DMRTB1, CD247, MAP1A, JHY, DACT1, ZYG11A, ABCB4, ZNF528, FAM89B, HTR1A, BMPER, GIPR, AADACL3, FAM107A, LECT2, CNRIP1, LAMP5, LRRTM3, WNT8B, FAM124B, TCF24, AMH, ZFPM1, BMP3, ZNF428, SLC30A2, NDUFA11, TEDC1, PARVG, COX6A2, SYNPR, CAMK2N2, CENPS, HTR6, CA11, KCNQ3, CTU1, TSPAN32, BTBD17, ZBTB20, DDX60L, TNC, FGF4, RAB37, CSMD1, CHCHD2, ACVR1C, VSTM4, P2RY1, ATAD3C, HS3ST2, ZNF558, ARRB1, RPL41, TCL1A, GABRB2, TDRD7, CYP4F22, PPP1R1C, AHNAK2, ATP5IF1, SHROOM4, MYRIP, PABPC5, CD302, SCNN1G, ADM5, ALOX15B, B9D2, RTN4RL2, SPATS1, ATF5, CNN1, CHAC1, NDUFA1, PCDHB5, DLC1, GJA5, IL15, RBM46, WNK4, GMPR, DISC1, COL4A4, KCNC3, STMN2, ODC1, RPL26, MYCT1, DUSP2, SCG2, COL4A3, CSKMT, MEX3D, SLC5A5, FSIP2, TREX2, ACSL6, S1PR1, CCDC68, TAFA2, LEF1, LMO2, SLC1A1, PCDH8, MGAT4C, SERF2, TRIM61, ADM, DAGLA, CALCR, RAB27B, ITPRID1, IFIT3, RNASEK, SERTM2, OTOGL, TMEM132E, SGIP1, TRPA1, ARC, HHLA1, LRRC4, NTN4, PIK3R5, STK32A, MT1F, DPPA3, CHST9, ABHD12B, CLC, SV2B, GRIA1, NUDT3, FRMPD4, PDXP, ATP5ME, CACNB4
Column: 41467_2025_57490_MOESM4_ESM.xlsx-6-Gene

Genes (79): CCND1, LEFTY1, NANOS3, JUN, DUSP2, PLSCR4, MT1G, FOXC2, LEFTY2, HRC, OXTR, RCN3, PITX2, TNMD, SEZ6L, TRAF5, BCO2, NGFR, VIM, ARHGAP24, MX1, ACTN3, BST2, IQGAP2, NOX4, NRARP, TXNIP, PEG3, ZNF558, CTSF, TCEAL5, RND3, STC1, SLC13A4, ROBO2, DAPK2, A2M, PPP1R1B, IL27RA, KCNA2, NR5A1, ZNF528, NLRP7, BST1, EHHADH, GLI1, CD34, DES, OLFM3, NODAL, TCF7L1, LGALS1, TRIM61, CCDC152, OLFM4, P4HA2, ENTPD3, FOSB, UNC13C, TACR1, CHCHD2, SH2D5, EGR2, LYPD5, ATP1B2, CA12, WDR55, MUC15, HAP1, BSND, IFI6, ADAMTS4, ACO1, THY1, LOXHD1, COL15A1, LPL, VSTM5, MFAP4
Column: 41467_2025_57490_MOESM4_ESM.xlsx-9-Gene

Genes (122): BEX1, SPATA18, CLEC2L, TCEAL5, KYNU, TUBB4A, BTLA, EBF2, CACNB2, COL2A1, MS4A6A, SPN, CPNE7, SOX21, WNT9A, CYP1B1, STK32B, ERVW-1, FAM184B, BTN3A2, WNT5B, LRRC61, ZEB1, CHGB, EDNRA, FOSB, COL6A6, CHCHD2, RASGRP2, ACTA1, TSPYL5, ACADL, EXOC3L2, ZNF560, DACT2, DCAF12L1, BTG2, DUSP14, FBLN5, CLSTN2, TGM5, NR2F2, PWWP3B, IGFBP6, MDGA1, GAL, CYP1A1, UTY, PKD1L1, IGFN1, SV2C, ERVMER34-1, IHH, COL9A1, SAMD3, CFC1, CCR7, FGF12, CCL28, ABCC12, NLRP7, PRKG1, A2M, CYP4X1, TUSC1, GADL1, NLRP9, ATP1A2, EHHADH, RELN, EDA2R, BAIAP3, CADPS, CDKN1A, DRC11, CXCL12, HMCN1, GASK1B, ASPA, GBP1, ATAD3C, APOA4, IRS4, CYP19A1, CNTNAP3, PCSK2, WNT8A, PAX2, THBS2, APBA1, RGS16, ITM2A, ADCY2, HTRA4, KITLG, HCAR1, GREM2, DES, EN2, PDZD4, SP8, DAB1, COL25A1, CD34, ZNF736, CDX2, PNPO, PNLDC1, TACR1, GRIN3A, GREB1L, SHISA9, KLRB1, ESAM, DIO2, CTSE, SP5, HHIPL2, ST6GALNAC1, DYRK3, FOXC2, MYC
Column: 41467_2025_57490_MOESM4_ESM.xlsx-10-Gene

Genes (127): LEFTY1, PTPRT, MT1X, LPL, FAM110C, GNAO1, DPEP3, STC1, CRHBP, DES, SLC7A14, CHRNA3, NETO1, TXNIP, CLEC11A, ATP8B3, BCL6B, C1QL1, NALCN, KCNIP4, MT1G, TRAF5, PPP1R1B, ADCY7, KRT80, MUC15, MT1H, NGFR, VGF, OXTR, LRRC61, PPFIA4, MAGEH1, ADGRG5, ZNF519, IL12B, PROM2, NR5A1, HMCN1, TNFRSF10A, ENTPD3, CITED4, VGLL3, HRC, KCNB2, OLFM4, VWA5B2, CLEC2L, CCDC146, CADPS, FGF19, LEFTY2, SGCZ, MX1, ARHGDIG, ADAMTS4, CNTN1, SPON1, OTOGL, PTCH2, KCNA2, LYNX1, TCF7L1, MLPH, DAB1, KCNQ4, SLIT3, SLC17A9, ATP1B2, CFC1, ARHGEF15, ZNF521, ITGA2B, CA12, LOXHD1, BCO2, SEMA3F, CD34, PKD1L1, BAIAP3, SPP1, SMARCA2, SERPINB4, TUBB4A, NRARP, ATP6V0A4, PITX1, DAPK2, FGD5, UMODL1, FOXC2, S100B, PEG3, P4HA2, PTPRJ, DTX3L, PRRT2, SORBS2, VSTM5, HDC, SMOC2, GREB1L, FOSB, CRABP1, ACO1, ARRDC4, SPAG1, SOAT2, ZNF528, CDH23, CCND1, DPP6, MFAP4, PARP9, LHX1, UNC13C, IFI6, MELTF, CLSTN2, FSTL4, LRAT, DPF3, ARHGAP28, LIPG, PWWP3B, COL15A1, RND3
Column: 41467_2025_57490_MOESM4_ESM.xlsx-11-Gene

Genes (157): C16orf86, VSTM5, HLF, SLC1A2, TRIM54, GPR37, GALNT5, TRPV6, NODAL, SLFN5, ABHD12B, LEFTY1, PROX1, CBR3, CCDC9B, CD79B, DLC1, SORBS2, TDRD7, BCHE, NMNAT3, IL15, CYS1, GJA5, VSTM2A, RORC, CER1, IGFBP3, NPAS4, COL4A4, MGAT4C, ENPP6, TNMD, STARD8, B3GNT3, CMTM1, IL6, BHLHE41, CES1, FCRL5, CBX8, JHY, ADRA2A, HMX2, MAGEA4, DACT1, SP140, SRMS, MYCT1, FAM81A, POLN, IFIT3, STK4, SP5, C1orf94, CMKLR1, SLC71A1, HHLA1, OR52A1, ERICH5, MSRB3, FZD2, NCMAP, CLMB, CYP4F22, RNF152, EPAS1, SLC1A4, CTSF, TM4SF1, OLIG3, GJA4, COL17A1, DCC, IRF5, COL4A3, NPM2, LRRTM3, GIPR, SLC7A11, COX6A2, SVEP1, BMP4, WNT10B, DAAM2, CIMIP5, BMPER, MYRIP, BMP2, ACTA2, BHLHE40, MT-ATP8, SHISA3, TRPC5, PLAAT4, WNT3, PCDHB8, ARRB1, DDIT4, ADM, QNG1, RNF227, SYNPO, SP140L, SLC30A2, LRRC61, FLI1, WNT4, SGMS2, ATAD3C, TCL1A, ARHGAP36, CLK1, SCARF1, TCF19, LRRC2, ADGRG3, FEZF1, ALPG, SLC26A7, GPR26, RWDD2B, CCDC68, POU3F4, ARMCX1, LMO2, LYL1, INKA1, KCNK17, CALCA, IRX6, LURAP1L, DISP2, NAT2, NOL4, PLEKHN1, FA2H, PRDM1, C2orf80, LCP1, PAOX, CEP112, SFRP1, ELL3, PNPO, ARHGEF37, CRELD1, RBM14, UPF1, CST1, DCLK2, MATCAP2, SEMA3C, FOXA2, GRIN2C, TMEM132E, ZFYVE28
Column: 41467_2025_57490_MOESM4_ESM.xlsx-12-Gene

Genes (491): LMO2, ZIC4, IDI1, YPEL1, SDSL, SPATC1, ATP10B, CLUL1, SRCIN1, TMEM121, SQLE, ADCY4, OPRL1, TPK1, TIGD3, LRRTM3, VSTM2L, NR2F1, PHETA2, ITGA2B, GPR85, FGF17, VASH1, PIWIL2, C5orf46, IL4I1, TMEM88, ZNF441, GDF3, CTSF, STARD8, EPHB3, KCTD19, NLRP12, RIN2, SOX15, FANK1, TMEM132C, RBM24, CLEC18A, SYCP3, PKLR, KCNK2, ITGAM, TRPC5, EMX2, CREG2, SMOC1, BBS5, CACNA1C, S100A6, TXNRD3, RTL1, PRSS53, PIGW, SSTR1, HMOX1, CST1, RTP1, FOS, MYO15B, NBPF15, CPLX1, FRRS1L, HHLA1, OR52N4, ELFN2, MLLT6, LRRC4B, HES7, ARMCX6, PRCD, P2RX1, IRX5, PLEKHN1, CCDC177, DOK3, PAX6, EHBP1L1, ABCG1, RUNX1, CDK3, CD52, PRTG, PEAR1, PDGFB, INHBA, STK32A, RSPH4A, PHC2, ANKRD1, LINGO3, LRRC43, BOC, DOK1, TMEM74B, SRGAP3, RDH8, SAXO4, IFI16, CATSPERG, GSG1, VSTM4, ITPKB, ZFP2, SSTR5, PAOX, SLC7A5, LGI1, ARRDC4, ZFHX4, SPATA32, KDM6B, PRKCE, MGAM, PRR22, GARS1, DLC1, PSD2, NOD2, HLF, FCN3, SBK2, ZEB2, SMN2, IRAG1, LGALS12, FHIP2B, BHLHE40, NLRP14, IGFBP5, CEP112, COL4A3, IL17REL, PDGFRA, GRM3, EXD1, FOXC1, STIMATE-MUSTN1, GLIS3, SOX18, H1-0, PLAC8L1, OR14A16, ABCB4, C5orf63, NANOS3, ADRA1D, PLEKHD1, QNG1, VPS37D, WARS1, WIF1, RAX, SCG2, CD86, MCM5, ABLIM2, DNAJA4, ST8SIA4, VWF, HRK, PADI3, SIX3, AMER2, ASIC3, CDH10, HPD, INSIG1, FADS6, CYP26C1, NDNF, MECOM, IL1R1, PLEKHH2, FPGT-TNNI3K, CDH6, LHX2, FYB2, HMGCS1, INMT, CGAS, CACNA1F, GABRR1, NCALD, CH25H, SPINK5, MAP2, ADAMTS9, MYCBPAP, ANKRD33, DRD5, SEMA3C, LHX5, TMEM229B, DRD3, CASS4, SIX6, TRHDE, PLIN1, NPY, SRMS, TAC1, PRRT1, KIF26B, ZNF843, SERPINB9, BAHCC1, CALCR, RHOBTB3, ERFL, CCSER1, CABP7, RHOU, OLIG3, IGFBP3, RAI1, CMTM5, PRELP, FAM47E, DCLK2, PCDHGA7, CCL28, PHOX2A, TNFRSF8, ADAM33, RTN4RL1, SP5, FEZF1, ARHGEF37, CXCL5, DIO3, PAX5, CPO, FBXO40, DUOX1, SOX1, NLRP7, TBC1D26, TNFAIP6, POU3F3, SCN4B, MYO3B, MT1F, SLC35D3, ANKRD34A, MCOLN3, DDR2, PLD1, EBF4, SYTL5, IZUMO2, ZNF438, INKA1, TSPAN32, C2orf78, LIPG, NTF4, DACH1, CCDC152, HLA-F, CD6, MDGA1, PCDHB7, KAZALD1, GALNT16, TPBG, LIX1, CLEC2L, ZEB1, MYF6, SERPINB3, BMP3, CDH20, FOXG1, HMGCR, CGB7, HHAT, ADAMTSL1, ACTA1, EMILIN3, MVP, FAT2, SLFN12, APOBEC2, DNHD1, DCC, DMRT2, MT1G, DMTN, CACNB3, ACTA2, HCK, EPHA10, SHISA9, DLK1, CCDC60, MT1H, CCDC194, FOXL1, UNC5C, WNK4, TBC1D9, CLDN5, BTN3A1, C16orf86, KHDRBS2, CATSPERB, FGF23, CCNP, RASGRF2, ZBTB20, SLC6A1, IRX3, PRTN3, BMP5, SGK2, SLC17A7, SLC4A9, RGS6, DMRT3, SPINK1, ISLR2, ACRBP, ETV7, DMGDH, ZNF503, ARHGEF28, SLC39A5, PRSS35, EPHA4, ATP2B3, TRDN, GAD1, TSPAN19, NLRP2, RUFY4, TGFB2, NR2F2, CCDC188, MMRN1, RIMBP3, ATP8B3, TXNIP, GRID2IP, INHBE, PIK3R5, TBX15, FOXS1, ARHGEF15, GPR26, KCNK17, CA7, KCNAB3, SNORC, MSMO1, TRADD, LCP1, PLD6, TMEM150C, CYP26A1, SLC5A2, CADPS, MNS1, EFCC1, DLL1, HTR6, LIX1L, EMX1, STRC, USH1C, MAP1A, ZFYVE28, TIMP4, ADAM8, DEF6, SLC7A11, MYOCD, TTLL10, GLTPD2, PIGZ, PSAT1, HS3ST2, RADIL, FEZF2, SMIM17, LTF, PMP22, WNT7B, ITGAX, FAM163B, LRP2, ABTB1, F7, CCDC9B, SMIM38, SLFN13, GPAT2, B3GNT3, PPP1R17, DNM3, BHLHA9, AZIN2, ALDH1A2, ADRA2A, NOXA1, FRMPD3, SEMG1, SDK2, SLC7A4, LMO1, KCNIP3, TRIM54, MAP6, PAX8, PTPRE, ARHGEF25, BTG2, CIMAP1B, DCST2, KCNE3, HAS1, TCIM, GREB1L, RASGEF1C, CAPN12, DKK1, ZNF251, NR1I2, MEIS1, SPIB, NGFR, VAX1, OLIG1, HPDL, PCDHB5, FBP2, HEYL, PKIB, TLR4, CDC42EP5, ELMOD1, RPRM, BCORL1, TRPV6, HUS1B, ICAM5, ASPDH, WNT8B, NKX1-2, PDIA2, GALNT18, ATP12A, SYNPO, CLMN, RSPO3, SERPINB4, CD79B, TDRD1, C1QL4, FBLN7, SLC5A5, NFATC2, ATF5, GIPR, SMIM11, FOXB2, IER5L, HTR1D, RNF152, COL3A1, PAX7, ZIC1, PRDM16, ZNF862, SPP1, ADAMTS6, SPTBN4, LYG2, SLC6A9, SCGB3A2, ZBTB16, ASPG, ERN2, FUT3, IRF5, ADARB2, S1PR1, PTPRH, CAMK1G, SP140L
Column: 41467_2025_57490_MOESM4_ESM.xlsx-15-Gene

Genes (203): LENG1, AMER3, C16orf86, NACAD, IP6K3, ATAD3C, RBM24, BAHCC1, GHR, GABRD, MATCAP2, VWF, PEAR1, NME1-NME2, APOA1, DCLK2, TNFAIP6, DLC1, TBXA2R, DLK1, LGI1, TIPE1, PAOX, HS3ST1, ARL17B, PTPRH, LRRC8E, ANO1, LAMP5, FOXA2, PRRT1, IGFBP3, KLHL33, TRPV6, RASL12, CST1, STARD8, KCNK17, FRMPD1, CASZ1, STAT4, TSHZ2, PHYHIP, PRDM1, SERPINB9, THSD1, ZEB2, GABRB1, XDH, ZBTB20, PSPC1, LGALS12, APOB, AVPR1B, WNT10B, COL17A1, ARHGEF15, TBX3, RORC, SGMS2, TMEM139, ZFYVE28, OPRK1, ITGB4, SP140L, TMEM229B, FOXC1, CCDC68, EPHB3, NAV3, TTR, LMO2, HERC3, NDNF, SOX18, ASTL, CCSER1, P2RY2, RNF43, SP5, TMEM158, ARHGEF28, FOS, SHROOM4, WNT3, PCDH8, CEP112, TOX2, LHX5, VAX1, CLUL1, TMSB4Y, DISP2, GREB1L, TNNT2, SLC4A9, NR4A2, ISM2, TUBB8, PLCXD3, FRMPD3, CABP7, ASXL3, ADAMTSL1, KHDRBS2, WNK4, PKD1L1, TIGD3, MIXL1, PLAC8L1, CRX, TFCP2L1, SEMA3C, ARHGEF37, INKA1, AREG, LPO, C2orf78, ANKRD1, ZCCHC12, RNF152, PRCD, GATA3, RIMBP3, SEPTIN5, PLD1, SLC52A3, SLC7A11, NOG, DOK1, SRSF3, MSC, PIK3R5, DMTN, CCDC184, ABCB4, CLDN5, DAAM2, GIPR, GASK1B, TM4SF1, VSTM2A, S1PR1, PRRT1B, IRF8, ADRA2A, NWD1, SIX3, SLC5A9, MISP, RAMP3, FGF23, TRIM54, SRMS, BTNL8, ECE2, NCMAP, CYS1, OTUD7A, DIO2, ACTA2, GAB2, KCNB2, SLC5A5, DAND5, ADAMTS9, NT5DC4, DEF6, CXCL5, LMO1, OLIG3, SCN1A, ABTB1, EPHA10, ILK, SLC45A1, TCEAL5, ZAN, HTR6, SHISA3, IL17D, TAGLN3, DAZL, NANOS3, IRF5, THBD, CIMIP5, ZBTB16, ZHX3, GAD1, KLF9, GALNT16, SOX17, CXCL14, SLC7A4, B3GNT3, KLHL32, ZEB1, MEI1, NPTX1, NOD2, LIX1, PAG1
Column: 41467_2025_57490_MOESM4_ESM.xlsx-18-Gene

Genes (282): LONP1, PALS1, LANCL2, CASK, SMAD6, CEBPG, DAPK1, COX15, ATP5F1B, ASIC2, ARPC4-TTLL3, IRX6, ANKRD28, FEM1B, PLEKHG3, SUB1, SHROOM2, PPP1R12A, CACNA2D2, SPIN4, MARK2, SLC2A4RG, RHOB, VKORC1L1, GARS1, GOLGA2, ACKR3, MISFA, ARID1A, GNB1, GATA2, COLEC12, FOXRED2, TBL1X, NUCKS1, MAN1A2, NDUFB4, ENPP1, KMT2D, LMO4, ZNHIT6, GOSR1, EMD, GRB10, DIP2B, PLCG1, CUL7, RUNX3, ZNF532, UNC45A, KDM2A, KIF3C, FAM168B, MAFG, DIDO1, FOXM1, KLF8, PIK3R2, TMEM170A, EIF4G2, DHX8, USP24, GLT8D2, STK11, NIT1, PDK4, TRIM2, BBOF1, RNF122, BAZ1B, STAT6, CMTM6, RASSF4, MFAP3L, SMIM7, TCF4, EPB41L2, UBR1, YWHAB, PAFAH1B2, PARP8, PIP4K2A, ALG2, SHOC2, DIXDC1, CACUL1, RREB1, BRI3BP, CMIP, CTR9, DAG1, MOV10, RPS4X, ORMDL2, MED1, RUSC1, NANS, HP1BP3, BACE1, MMGT1, DTWD2, PPP1R14B, LETMD1, CCNYL1, ITM2C, ZNF263, SHPRH, EFNB1, AP5M1, DEXI, TRPM7, COX16, UBR4, DCC, GNAQ, GRAMD4, CHTOP, CAPN15, TAX1BP1, MYO18A, NAA60, PBXIP1, RNF26, CD46, ANXA11, KPNA2, SYNJ2BP-COX16, PRRX2, B3GNT7, UQCRC1, CDK13, MAT2B, DPYD, PBRM1, UBTF, C6orf120, FGFR3, RPL7L1, PRSS23, NCOA1, BPTF, AXIN2, NAV1, CHURC1-FNTB, CLASP1, MAT2A, FAM117B, HPGD, CNPY4, EGR1, SOX4, MEF2D, HDGF, ZNF48, MNT, RPL8, ABHD2, HSD17B1, ATP2A2, MMP2, ZNF300, TUG1, GANC, CTNNB1, PSMC5, ZMIZ2, POFUT1, RB1, GPRC5B, PHF20, HARS1, CSTF2T, TMEM132A, KAT6A, MAGED1, CCDC158, POLR1C, GADD45GIP1, FGF2, ZFP91, MOB3A, LUZP1, LCOR, SNAPC3, TNPO2, MPZL1, RPL10, SSC4D, RNF216, VASP, FTL, MTCL2, APBB1, ERF, EPB41L4A, TIMP3, DYNC1LI2, RPRM, SETD5, LYN, MOB1B, MAP4K4, RBBP4, DEF8, YIPF6, TRIM41, TP53, PGM2, NUP50, HIVEP1, HEG1, SEMA6A, ERLIN1, KPNB1, HNRNPDL, LDLRAD3, GDI1, TLE3, CHPF, FOXN3, VPS26C, PDE12, WDR74, ZKSCAN8, CELF1, BCR, BMPR2, PFAS, SLC16A5, FAM13B, TAF1, PRRC2B, ARPC4, FASN, UGP2, G3BP2, ANKIB1, LMTK2, PVR, CCT2, FUT4, SIPA1L3, SLC5A10, TNFRSF21, RBM12B, KDM3B, GLRX5, ANKRD11, RAB2A, MMP24-AS1-EDEM2, SRPRB, CEBPZ, FLNA, SOX17, ARIH1, COL6A2, TMEM179B, EBNA1BP2, JUP, PBX1, DOT1L, SGCD, RIMKLB, BROX, IFI6, ISOC1, RELA, KIF1C, CLP1, TOP2B, TBC1D13, SIAE, NINL, RRP9, MIDN, ATP6V1C1, ADAMTS1, ZFTA, CYP1B1, ALPL, CCDC71L, LRATD2
Column: 41467_2025_57490_MOESM5_ESM.xlsx-1-Gene_name

Paper: PMC12102168 (part 1 of 3)
